Gene lists read by software from the paper's tables and supplementary files (Rummagene). Names were converted to human gene symbols, whatever the organism studied; row order is not kept.

Genes (59): PIM1 PIK3CG PDGFRA ITK RPS6KA3 BRAF KDR CDK9 FLT3 COMT PLK1 PRKDC TNK2 PIK3CA PI4KB AKT1 CHEK1 GSK3B MARK3 AURKA ABL1 LRRK2 EPHX2 MET DYRK1A IKBKB PTK2 FLT4 PAK1 FGFR3 PDPK1 CDK8 CSK YES1 CAMKK1 SRC MAP4K2 JAK3 ALK ATM ERBB2 ACVR1 AURKB RAF1 RET HDAC1 HCK IL12A EGFR PLAU MAP2K1 MAPK14 BTK BRD4 MERTK SRPK1 MAP3K9 IGF1R MTOR
Column: 41467_2025_59658_MOESM13_ESM.xlsx-Supplementary_Fig_9-Unnamed_6; 41467_2025_59658_MOESM13_ESM.xlsx-Supplementary_Fig_11-Unnamed_6

Paper: PMC12064818
